Paper: PMC8194351 (part 1 of 2)
Gene lists read by software from the paper's tables and supplementary files (Rummagene). Names were converted to human gene symbols, whatever the organism studied; row order is not kept.

Column: Table_1.xlsx-Sheet1-Supplementary_Table_1_Genes_with_significantly_different_TSS_coverage_profiles_in_severe_COVID-19_patient_compared_with_mild_patient
Caption: and 2,383 genes that showed significantly higher and lower TSS coverage in severe patient (**Supplementary Table 1**)  Genes with significantly different TSS coverage profiles in severe COVID-19 patient compared with mild patient  Click here for additional data file
Genes (1756): OR5M11 IGFL1 POFUT3 POGLUT3 ATOX1 ZNF501 ZNF18 KCNK16 OR52B4 HECTD4 HECA SPINT2 SLC10A5 ZNF541 PHYKPL ZNF93 RNF13 ADGRL4 ST8SIA4 GPR26 ORC3 OR8B3 C12orf56 SLC9A9 CRP FGF2 NPC1L1 SCUBE2 EBF3 SLC30A4 POC1B GPLD1 CNOT7 PODXL2 FTSJ1 CD27 SDHAF4 F5 LYPD3 PLA2G2F KPRP CD1C UGT1A9 PAK4 STING1 BOP1 TAS1R2 DRICH1 EPHA2 DYNC2H1 NOSIP AFF4 HS3ST5 FOXN2 OR7D2 COX5A CDC14C PRSS16 ASAH2 TMEM144 GALNT1 ARMS2 SPACA1 VKORC1 DMGDH SAP130 ALAS1 TFF3 RELA MRPS14 OR13C5 KRTAP9-1 EXOSC3 CBL SFI1 OR51B6 MSANTD3-TMEFF1 TRIM60 ACSL4 HYDIN PRSS41 SCN4A HNMT SRP14 MS4A4A RPS28 MANBA PTPRF CERS2 SIRAL1 CEP170B CARD10 HOXD11 ZNF287 DRC3 RC3H2 CYP3A4 NT5M ARRDC3 ERVMER34-1 KIF5B CDC42SE2 DBF4B TACO1 CFAP92 DUXA SNRPB2 KLHDC7A DUS1L NTN5 SUGP1 C8orf82 NCR3LG1 ATP2A3 FTSJ3 NPBWR1 LGALSL CCNP OR13C4 R3HDM2 CLCN2 RAB14 ZC3HAV1L RIMKLB MAML3 MYH7B C16orf46 ZDHHC6 P4HTM RNF207 KCTD5 FAM53B HDHD3 ARFGEF1 SV2C ZNF484 SNRPF GPR119 PDCL2 TMED9 ASPHD2 RPS14 CMTM2 NDUFS8 CEP295 OR8A1 ZNF526 PLA2G5 ZMYND10 TUBGCP3 DDX23 RABL2B SPANXB1 STXBP2 KPNA1 RBBP5 PLA2G2C DLX6 MYO5B TM9SF3 NRK IL17RA TRIM5 ZSCAN1 INHBE STAC2 WFDC1 RBM44 DNAH2 PINK1 PLAAT1 TANC1 GPR31 USP8 CA12 SLC1A7 C5AR1 DNAH6 CYP2S1 ATP2B1 MMP3 KIF4B TAF1L OR2D2 CD300LG COA3 TATDN3 MRI1 PALB2 CDCA7 FIRRM VAMP2 FOXJ2 PLAGL2 ZNF593 DNAJC8 CLSTN2 THOC2 S100A10 CFAP65 GATA5 CFAP69 GPR12 ANGPTL7 ZNF396 DNASE2 E2F1 ZNF730 PALM2AKAP2 DEFB119 PRR16 RNPC3 C2orf66 CYP4V2 SLC10A4 NAP1L2 UBE2D4 COX17 CTSS SLC6A4 MRPL44 ATP6V1C2 IL1RAP TMEM107 CNBP SKAP1 CCDC137 RGR CFAP95 ENHO NRSN1 ZSCAN23 PRRG4 PDILT TICAM1 TBX18 GABRA6 VAV1 C1orf122 OXLD1 GPR83 XK MYBPC2 RPSA2 RPL30 RAB27B ABCA13 LRCH1 DNAH10 GCGR KLC3 MANSC1 B3GNT2 GNMT ATP6AP1 PSMC1 PRDM7 C7orf57 PSKH2 FOXI3 DHX29 PAWR NPB TBPL2 NYAP2 PDPR OR5L1 PLEKHD1 FIGLA DONSON DNAH5 DAPK3 KREMEN1 EMID1 TWF1 PSMB4 PER2 LAD1 CLIC4 WASHC2C EFS FERMT3 CXCL17 PRSS23 ZBED8L CHML LRRC71 PARD3B ITIH3 ZNF385C PFN3 THBS1 MACF1 NKX2-6 RAB6C MSL1 GUCA2B CT55 KRT28 UNC80 CYSRT1 STXBP5 GUCA2A MTMR3 MCOLN1 TANGO6 OR10AD1 SKOR1 COMP C3orf80 LRRC25 H1-3 NEIL3 SMIM26 FABP3 HTRA3 ENPP5 TXN2 KRAS WNT9A GEMIN8 FBXL18 TMEM69 SRRT KRTAP4-3 SH3TC1 KATNAL2 SYT16 GALNT18 OTOG BNIP3L CFAP263 CELA2B LAMB1 RPAP3 PAQR9 PKD1L1 SAXO4 OTUD1 C2orf78 VWA8 SOX1 MFAP5 TYROBP SPATA12 CDC5L PRDM5 MYSM1 CHRNA10 CLEC4M NAT16 OLR1 OR4M1 FZD7 COX4I2 ACYP1 PRELID3A CST6 DRD2 OR6C76 TRMT5 ACTL8 LRRC41 TRPC7 CARD9 MGA PTGDR DNASE1 MAN2A2 ZDHHC12 PER1 POTEF IGSF23 SLC17A9 AFAP1L1 SLC5A7 APPBP2 GPS2 MED21 UBE2V2 GPR162 ENTPD7 ZFP3 PGAP4 OR4F6 RARS1 KLK2 NWD1 RARS2 KLRK1 MPRIP CISH RAB6D FBLL1 DPP3 EXOSC1 LCN9 ST3GAL1 SMIM29 GTF2A2 SLC38A10 WDR3 PLEK2 PIP4P2 LIPI HCN1 ROR2 RGL3 NFKBID C8orf74 DCUN1D2 CTSW HOXD1 TASL TYW1B GNA14 SYT10 TNS1 TVP23B NPSR1 SELP PTGES3L-AARSD1 CXXC4 GPR15LG OTC TCERG1L CREG2 PAX4 FNDC4 ZNF266 GYPA RSPH9 HSD3B1 CD300E PPIG CLIC6 CD48 SAMTOR HOXB7 CALML4 SLC46A2 CHAF1A MOGAT1 SPMIP2 KRT24 INSM1 CKAP5 CDC42BPA OPRD1 CCNI2 RMI2 RSPO1 TSPAN1 POU4F3 GLYCTK NLK ADAMTSL4 CTRB2 WDR12 EML1 TMEM106C ZNF560 ADAMTS8 KLRC2 UBE2M LPA TM6SF2 SIL1 ZNF234 SUSD3 SMIM2 BST1 PSMA4 MPC1L SPDEF NEU2 SPRR4 DMRTC2 RAMP1 SMIM8 MORN5 ATRN EDC3 SEMA6B ZGLP1 UBASH3B CLCN1 B3GNT5 ZFP2 TMEFF1 CEACAM20 FAM76A PLCB2 ITGA1 HYCC1 OPLAH PLLP NSUN7 CYP4A22 RALGAPA1 ARL10 C1D TMA16 KRTAP4-4 DNAI1 BMP3 SPSB1 XYLT2 BMAL2 ISOC2 KIF3B SLC25A2 HAUS5 GALNT2 TMEM39B SOST GZMH OR1K1 ZSWIM7 DNLZ VTI1B ABCD3 PAX3 PIRT MAP4K3 REL B3GNT6 N4BP2L1 ACTB CLEC12B PAQR8 METTL5 MIB1 IGSF9 AMN VPS51 KNG1 SIGLEC8 CISD2 COG2 PLA2G4C GNB4 ZNF222 HSF1 RAB32 AUP1 FARSA CHCHD5 TMEM106A FAM3D NOP53 KCTD11 AFAP1L2 OR10P1 XDH APOBEC3F FYB2 SWSAP1 FSCN1 C19orf33 FAM167A PAPLN FBXO42 CNTD1 AADACL3 BTAF1 MECR ACSM5 SAXO6 BRINP2 PAFAH1B2 HS3ST4 RBM5 GFPT1 VN1R5 NOL7 KY FAM184B TTC22 KRTCAP3 ELMOD1 DNAJC5B TMEM215 LDHAL6A ERP27 SLC12A3 SIRT7 SH3RF2 EML4 GTF2F1 MPP4 FSHB IFNL3 LSM10 MCM2 POM121L12 ARRDC5 FBXO39 SEMA3F HSD17B3 PYGO2 CAND2 SLC25A34 TTBK1 MCTS2 DHH ASCL1 DSCAM MLXIPL MAF1 SIGLEC1 PLPP5 TEKT3 CACHD1 SLC71A1 SHISAL1 AADACL4 ST6GALNAC3 EPPK1 PTCHD1 CROT CHRNG TWF2 POLE2 XPA DENND5A L3MBTL3 NAP1L3 MN1 FLT4 EPB41L4B GGTA1 SLC36A2 API5 ICAM3 OR2AT4 LZTS1 PROZ IL23R DKK1 GPX7 PRPS1 NAPSA GLT1D1 LRRC31 LYN BSPH1 GBGT1 OR2L2 CHMP6 LRRC37B RBBP6 PCF11 ANKRD13B SLC6A6 RAPGEFL1 GXYLT2 GSX1 EGFR PDGFD ATP5PB KITLG CENPV NANOGNB BTBD6 USP51 OR6T1 CRYM CYP4F3 RGN ZC3H7A RIMKLA LIN37 CDC123 ZNF322 CYTL1 CENPB CDRT15L2 ASCL4 FBXL22 ECT2L CDH19 ASB4 ACR GREM2 CHPF2 HERC5 NUDT17 STYXL1 THSD7A C2orf68 PTCRA SLC25A52 ZBTB41 GLB1L3 ZNF169 PNMA8B ZCCHC18 PAX1 CCR5 SENP7 TMC3 ZC3H12A STC2 TRAF6 NVL GRK7 ANKRD13A CUL9 CCL25 FMOD MDH2 KHDC1L ZNF574 KRT6B SIM2 SPPL3 AKR7L EXTL2 TMPRSS12 KAT2B BHMT2 HAPLN4 GBA2 SHISA2 CD58 PAPSS2 SPINK8 PRR23A TENT5C CD300LF STK32B PCDH9 ZNF197 APOBEC1 RASL10B IFNAR2 ETHE1 RPP25L MACO1 PGBD1 LRP6 WFDC2 CFAP221 NEURL1B NEB PGLYRP2 SLC13A5 AGAP4 TECTB ANKK1 NOM1 NPAS1 COMMD2 ZNF510 LRP4 COTL1 SHANK1 ITGA8 DCPS SIMC1 ZNF581 ZPBP EBP OR6C1 PRAMEF20 SERTAD1 TSN NKX2-8 ZNF507 THBS4 SEZ6L ZNF443 SH3GL2 ZNF770 ENPP7 SSC4D EIF3A SHC4 MYOF APOL6 CUL1 IMPACT GSTM5 ASAP1 PCDHGC3 FBXL17 SVOP BRCA2 TEX261 PSEN2 RAN SLC41A1 IFRD2 PLEKHM3 FAM161B NCKAP5L UPF1 PEAK1 SBK2 ALKAL1 DRC1 HSD17B13 FSCB C2CD2L LDOC1 TMED8 EIF4A2 RNF152 SLCO1B1 ABCF3 ENAH KLHDC8B SACK1F LPGAT1 ARMC9 ZBED3 CDK17 BRI3BP NCAM2 AVIL ANKRD1 PRKCB CEP19 MSI1 ARHGAP42 JUNB EGR4 SPATS1 TBATA DOCK6 ABTB2 NINL SLC6A11 OR51B5 KCNK6 CCDC69 SPATA3 CRISPLD2 SYAP1 DNAJC5G PTOV1 SCAMP5 TRAPPC5 GFOD2 TREM2 SELENOT PLP2 CYLC2 ALDOB BABAM1 PREX2 LAMC3 FAF1 EMC2 ZNF639 SPMIP11 DSC3 FRS2 CCDC40 PLCD4 MAN1A2 ZNF227 TFAP4 CCDC54 NKAPL SLC25A32 TBC1D15 FRAS1 HAX1 UPF3A VPS18 YIPF5 OR2F1 RBBP9 FBLN5 TXNRD3 XAGE2 HMOX1 FGD1 PPID SIX2 TAGLN NR1D1 SACK1D B4GALT5 MFAP1 RBM34 SMPD2 NPHP1 OR4F15 IL17B C1QTNF4 ZSCAN9 DNAJB2 NAF1 PTGER3 TTC24 MANEA OR4C3 IFNL4 ASAH2B DSG3 LYVE1 ZBTB1 HOXA2 PPP1R3C USP33 CD47 CR1L DCTN6 VWDE C19orf18 JAK3 APOH PRKAR2A ZNF70 ZNF300 NKTR AMY2B OTOGL DISP2 MNS1 TIGD4 CLMB EMCN CA14 RHBG SYCN LALBA DOCK7 ELP6 METTL21C PPP1R14C RGP1 LRP10 THRSP PRR13 ADAMTS20 ADGRF4 TTLL7 DHX30 WIZ NTSR1 TMEM117 TFB2M OOEP NUDCD2 AKR7A3 ATXN7L3 IL10 PPP1R14A ARFGEF2 PLA2R1 FLOT2 TMIGD2 RHO TACR2 KRTAP13-4 ZNF780B KCNG3 CYP3A43 WFDC5 SLC30A9 BCL10 RAB24 PLCL1 HJURP MYBL1 BTBD16 CYP4F22 TMEM25 TTLL2 MFHAS1 PREP SLC2A1 LHFPL1 ZIM2 GDF10 MITD1 TMEM42 PRPH2 SOX30 CARF CRYBA1 ATP2C2 RBM27 MIA2 DENND5B ASB5 IGFN1 CARMIL3 XKR7 PLAT CHCHD1 CYP2B6 FBLN7 MVD CHAF1B CREBL2 MTERF4 EFHB EIF3H PPP2R2D CKB PLEKHA8 IGFBPL1 AACS CYP17A1 MAGEB18 WARS2 EGFL6 MIP PARM1 MTRF1L SPRR2E FADS6 SCARA3 TAFA4 KPNA6 COX5B TUG1 TMEM253 EXOSC6 H2BC1 ASZ1 KLHL27 RPS6KA5 OR5H2 GJB2 SOS2 LSM11 PPP1R2B STYK1 GSX2 SOCS6 RNF222 ARHGAP10 SLC7A1 FZD10 PPIC CCDC126 NDUFB11 COPRS RPP25 PATJ RANBP9 MZT2A NEFH TNNI3 RTN4R PRR15 MARCO LCE3E CRTC3 ZCWPW2 HAAO CDKN2B MS4A7 HMGXB4 GPR45 POLR2D STK32A ANKFN1 SPINK14 MARCKSL1 MMP19 HDDC3 UBXN10 C19orf67 FABP5 EDN1 CPB1 CMTR1 ZNRD2 MYL2 FXYD3 DDRGK1 BIN2 RBM12 ITGA5 CMC1 SCGB1D4 YBX3 HNRNPA1L2 CLCN4 HAL RELN RRP1B PYROXD1 ACP7 OR51T1 FAM13B TMEM101 TOR1B INPPL1 ZNF691 TRAP1 SPMIP4 ENPEP LRRTM3 TOPAZ1 BUB1 PSTPIP2 PDE6D CBY3 LGSN OR11G2 ADPRS NDUFA8 ACO2 PRAM1 AQR KLHL12 NATD1 STPG4 LSM4 PRRT4 PXDNL SIAH3 HAMP SGF29 SNRPE CGNL1 TMEM229A WDR87 TRPA1 YEATS2 GEMIN5 LGR5 MAST3 RETNLB GEM VAC14 DDX47 SCN3A NBPF12 COX6B2 MAP4K5 TMEM156 COP1 GML MRPL34 ACSBG1 DCUN1D5 ZW10 MPND GBP1 GAST DUSP18 OR2A12 ZNF599 FAM91A1 SNX24 ADAM23 SMIM9 NKX1-2 NCMAP G0S2 IGFBP7 NUPR1 RFXAP TMOD2 SMYD5 PRAMEF13 TMEM126A ZNF675 LRRC63 DEGS2 SCNN1B GNRH1 HRNR OR52D1 TLX2 C22orf42 CERS1 DFFA DENND1C DHRS4 DPM2 SGCZ MRGPRX1 TMEM54 LRP11 PPP1CC AIF1L RASEF PRKAA1 TTLL1 VWA3B NDUFA7 IRAK3 OSBP CCDC38 OR56A4 ZNF792 VSIG10 NAAA ZNF589 COMMD1 SCD5 ZMAT3 PRR29 COL4A2 RIT2 ADAM22 DEFB113 FAM131C TTC38 CINP PANX3 KCMF1 H2AC21 MSANTD4 UNC5D PIGX TGOLN2 FIGNL2 DRGX TMEM165 UBR3 TAS2R4 STK4 MOGAT2 MPPE1 GALNT11 ZFP69 MEAF6 LY75 TCP11 GDF15 TMEM145 PYURF DQX1 CEP250 PADI6 GTF3C2 PIERCE1 SNX27 CELSR2 LYPLAL1 SDR16C5 DGCR8 KCTD3 TNFAIP6 SIX1 ARMCX5-GPRASP2 FZD5 PRELID1 LOXL1 HLX CER1 COL26A1 CLEC5A ZNF512 NIBAN1 SPDYC DERA LRRC74A FBXO22 HILPDA SAMHD1 PNMA8A KLHDC1 OR10J5 SMURF2 TCEAL3 RDH14 PDE6H NOXRED1 RNF180 COX7B WDR64 LTC4S MRPL12 KCNH5 NT5C1B NACA2 NHLRC1 CLMP CAPN6 CLDN3 NPHS2 ZNF517 FOXL2NB ABCB6 GABPB1 AAR2 ARMC3 ODAD2 IL27RA SBSN MAP1LC3B2 REEP2 MAPK12 ERGIC1 GBP5 COPS8 TPBGL PPEF1 ZFYVE21 NUDT3 GPNMB PTK2 CYP2U1 EXD1 GALP QSOX1 PIGS PPM1E SLC35F6 GRHL2 C18orf32 DOK6 CFAP157 TRIR MAP3K12 KIF19 LRFN1 BPGM UPK1A GPR101 LMTK3 R3HDML FAM78B DMRTA1 PYCARD S100A16 NRAS CARS2 SYT14 SIGMAR1 H2BC3 TMEM70 DSG4 KCNJ2 CLEC19A HHIP IRF2BPL AREL1 CCDC85A MTG2 SPMIP7 EGLN3 PON2 BAALC IFNLR1 APOB EPSTI1 PAX5 FGL2 CDH6 HSPA4L SNRPA SYCE3 PGF SGMS1 CHRNA2 WWP1 KIF12 OR2AE1 CCNT2 CCDC50 CNNM1 ADCK2 ECEL1 HACD4 PCDHB2 NUP153 PIP5K1A HSP90B1 ACY1 TULP1 FKBP7 OCIAD2 RASL11B EMX1 SFTPB SMAD5 MAPKBP1 HDAC1 CMC2 PCDHA13 FLG OXCT2 PRPF18 CD177 ZBTB39 OR2A7 PLA2G4E SNF8 XXYLT1 DCAF4L1 KLKB1 ZNF534 TOGARAM2 CHRNB4 EDC4 C3orf52 SPTSSA AKAP11 RAB5A DYNLRB2 ELOA2 MMP24 NEK5 COL6A5 TNS4 RESP18 ZNHIT6 MLXIP TEX44 TRHR PTPN13 ZNF45 KAT8 CIMIP2A WNT3A OR8G5 CD163 INTS15 MEDAG DGAT2 HOXA4 SNCAIP BET1 VTI1A KRTCAP2 PCDHB10 KRT75 TSPYL2 RBM25 CIMAP2 BOC ACTR1A RTL8B CALB2 SUOX CPSF6 NCCRP1 PFDN5 PIAS3 TNFSF4 SNED1 ANGPTL3 GLA C3orf22 TLR9 PRDX2 HNRNPH2 SLC38A7 CBY1 NUP107 CEACAM6 CYP26C1 SGCD EIF2B5 OR10R2 SLC47A1 ZNF586 COX6B1 DPPA3 PRR9 DCDC1 FBXO21 ARMC2 OR5M1 VSTM2A TCEAL7 FCN1 OR4C6 TIMM23 OR52M1 RBM22 TULP4 METTL24 MYO3B TDRD9 UPK2 TGDS APOC2 TRIM49B SPMIP5 H2AX HES6 SLC30A6 POM121C SUCNR1 ABCB4 ITGAX PEBP1 TUBB1 SMIM35 ADGB CAPRIN1 CXCR3 SPNS3 CDH1 GRINA VPS37A ZNF891 SAP25 HINT3 SERPINB8 EVX1 CLEC2L ABCG5 OR10T2 BTBD8 LDHAL6B NGB LIN7A WDR35 MTREX TYMP PLEKHH1 SNRNP48 LRIG2 LCE2D DNAJA2 SPEM1 FOXC2 EP300 NOP2 LRCH2 MAP4 NKAIN2 OSTC CSDC2 ALDH18A1 BBS4 APOC1 B3GAT2 ITPKB WDFY3 GAREM1 RNF133 ALDH16A1 DLEU7 DCTN5 FUBP3 BCL6B PRR32 DNAJC27 CLIC2 SAA1 PRMT9 SDCBP IZUMO3 SERINC5 C18orf21 EPHX4 LHPP TXNDC16 TAAR1 VSX2 GABARAPL2 CXCL16 EHD3 MUL1 TRAPPC14 TPST1 FAS HMGXB3 HIGD2B SIGLEC9 HARS2 CTXN1 MTF2 TRAPPC6B LZTS3 PITPNM2 COL7A1 C9 PBLD SBF2 SMC1B OR10A7 SBSPON OSTM1 SLC37A2 NRBP1 TMEM186 CLEC3B MAP3K2 EIF3M UGGT2 EBI3 GLRX NKX6-3 SLC25A10 PALD1 RAB11B FGF5 FHL5 ZFYVE26 PNPO COA7 SORCS1 TIMP3 CFAP44 RHEBL1 FA2H TCEAL9 ANXA5 VCAN KCNG1 SERPINB12 TNFSF13 ESD SLC9A7 TICRR PRSS54 PLCG1 CD300C GPR62 MED9 F2RL1 MUCL1 GYPE CCDC150 ATP13A2 RESF1 CACNA2D2 SEMA6A KDELR1 HAPLN1 CRACDL PHETA1 CHRNA9 C1orf141 MLF1 RNF130 GIMAP8 SPATA20 PATE4 LUZP1 ABHD1 ALDOC PDZD7 TMEM225B NXF1 CBLN3 CLDN19 DEF6 MAGOH IL36B ACP2 CA2 CTPS1 FAM229B ZMYM5 TMEM119 CTRB1 STAT5B TRMT10B FGF18 ZNF146 GDPD5 DHFR PLPPR5 MFSD6 CDC27 GMFB FAM47E PAPOLB PIP4P1 SUGT1 ZFP37 TMEM63C DDX19A IPO7 INKA1 KRTAP26-1 FHAD1 WDR76 SCYL3 LTB4R2 ZER1 ZIC5 OTULIN PRKAA2 PGBDF EDDM3A HDC UNC119 EVC OR5B3 PELI1 FAM171A1 DHX57 FECH KIF5A RHOT1 MED4 LAMP1 NFE2L3 DAGLA RTKN2 AKAP9 M6PR OR7A5 SOS1 F9 DNAH8 RABGGTB GDAP2 ESRP2 HTR3C KCNJ10 BMPER COXFA4L3 TSTD1 OR2B2 GIPR OTULINL LINGO1 APLF TM2D3 CRIP1 AGAP1 COQ4 CTU1 BSND CCDC34 MORC4 SGPL1 PDZD2 KCNU1 PLEKHF1 ADAMTS9 GABRG3 CAMKV DNAJC4 ACTR10 SLC35F1 TMEM170B BMP7 CALB1 SLC38A4 PCDHB12 FFAR1 C5orf58 DDIT4 ARHGAP17 CCNC TARDBP NPL FCER1G MMP9 MANSC4 ANGPTL4 RHPN1 CNTLN ADNP2 KCNK12

Column: Table_1.xlsx-Sheet1-Unnamed_1
Genes (656): ECM1 CCAR1 NDST4 IMPG2 NRBF2 SPACDR RAB1A NDUFB8 ARHGEF38 TSSK6 TTPAL THAP8 NUDT13 ETV3L OR4L1 WNT8B TNFSF14 UFL1 OR2A5 SELENBP1 PTPRG H2BC17 GPRIN2 COA8 PIAS4 PTCH2 OXA1L FIGN NAT8 TANC2 LAMB4 SCN7A NDUFAF8 SRRM1 CYP2C9 TMX1 CST9L DAB1 TSPAN31 TOP1 DCAF16 GPR34 CLEC18B CALU ATP2B3 ZNF850 ANXA10 COPS2 ARMH3 FOXH1 TLX3 HYPK OXER1 SMCR8 SRBD1 POTEH SQLE WBP1 OR2T10 ERICH3 KLHL31 C1RL SLC37A1 XRCC5 ADRA1D KIAA1549L CNNM2 OR7C1 OR10G4 COPE DBF4 NUP155 TXNRD3 TNFSF13B PPP4C CEACAM16 ZC3H11D VNN1 H2AC20 SARS2 ZNF625 RNASE6 TTC36 EPHB1 OR1M1 AOC2 ASTL STARD5 NEMP1 CABP4 CD34 PYGM EIF3D CLRN3 NANP C9orf50 NAT10 H2BC13 POSTN ERBB4 PLOD3 SREBF2 ZNF74 FIBIN ALKBH7 POTEE FZD8 BAIAP2L2 CUTC FAM151B FLRT1 GFRA2 PRKCH ABI1 PLA2G4D TMEM220 PRKD1 GID8 S100G OR4A16 PCBD2 CD80 DDX41 VGLL1 IDUA DENND4C ZNF318 PRAMEF2 ESYT1 UAP1 CCL7 SCAF11 PRCC NEURL2 RAVER2 HSPA13 SLITRK5 DPEP2 OR2B11 FAM180B PCDHA2 KRT86 TERB1 ZNF367 EPAS1 ZNF236 MED1 DNAH7 SNRPG GBX1 IGFL3 EIF3K CIB2 GADD45A ZNF138 ERVFRD-1 ZNF687 NPY2R LIME1 MC5R FRZB MFAP4 CUL5 C12orf71 KRTAP22-1 INTS2 GMIP DOP1A PBX4 TMPRSS11B CREB3L2 NR5A1 NUMBL CROCC NSUN5 BHLHE22 EMC10 CETN3 CSTA DCAF4 ZNF19 PCDHB6 ZNF749 SLC28A1 PCDHA6 RPL38 LDHD ANKRD37 SORCS3 KLRF2 ANKS4B PITX3 MBOAT4 CXXC1 OR1S2 PAX9 CEP290 KRT77 FIBP PRKCD TM4SF5 URAD ZNHIT1 HELT MAGEC1 SLC22A10 HK2 TMEM87B RPL31 LRP1B CORT CDC42BPG IFIT1B TTC27 SNRPD3 FOXB2 ANKMY2 GRK5 C6orf118 TAOK2 CEACAM7 OR4D10 SH3BGRL RBMX OR52R1 C2orf92 ZNF132 INSYN1 ABHD6 ABHD17B LCMT1 SH3BGRL3 OGFOD1 QTRT2 WFDC8 HLTF MMAB KANSL1L STX3 NUP54 DACH1 CNGA3 ZNF471 SPMIP9 TRIM63 CRYGC FAAP100 SULT1C2 ZNF629 ZNF80 OR8B2 GRXCR1 SCN2B VCPIP1 CLDN8 PCDHB8 CHST14 SGCG ABCA6 CAVIN4 C5 VXN GPATCH2 FSHR OR2V2 NYX DHX15 ANKRD18B FSBP CAMK1G NLGN3 UBE4A P3H3 MED17 SLC9B2 HNRNPUL2 ZNF582 RNF212B LRP2BP MAGI2 STARD10 SPANXN5 TMCO5A SMIM31 RPL7 DNAH3 GPRC6A LCE1D UBE2T FRA10AC1 SRM DNM2 SIM1 TUFM DHX38 PSMA2 IK DHRS13 PTRHD1 MRPL50 MRPL21 USP22 MMUT CALCOCO1 WDCP LVRN ADGRG7 MINDY3 TSHZ1 PPP2R3C AGXT2 GGA2 SDHAF3 NDUFC2 TBC1D8B ARSA ZNF846 FMO3 KLF4 ZNF567 DSPP HSPA2 TMPRSS7 RNASE13 ZIM3 CCDC180 MISFA VSIG4 TBCD SPANXN3 GIMD1 PHKA1 RNF122 MYH10 LGR4 KIF24 ACSM6 GSTA3 LONRF1 MSMB NTMT2 SFSWAP GPR33 PLN TAC3 CCDC174 TOMM40L FAU LEMD1 VEGFC ARHGAP15 KRTAP10-10 ZMAT1 IFT20 CSNK1G1 GDPD4 CPT2 PRDM12 ATXN10 DTX1 ITLN2 FAM81B HOXA7 MRPL24 NKIRAS1 ABCA9 ADAMTS5 RPS24 SETDB1 CDK8 GLIPR1L2 EIF2S1 AMTN SDSL LBX1 REXO2 IFI44 C1orf185 BCL2L1 FDXACB1 HOOK2 TENT2 MMP13 THBS3 ICOS FAT3 NDUFA2 NDUFB4 EFNB1 RBM45 PSMB10 TMEM192 TMEM130 CC2D1B BEND2 IFNA13 CNGA2 NOTUM RPS19 CHP1 IFNA8 CGB7 BIN3 SULT6B1 CFAP276 HBE1 ZBTB11 PRSS50 PLB1 GRID1 ATP13A1 UNC13C COQ5 SPATC1 CACNG4 CTDSPL2 TXNDC15 CD1A METTL17 FAM219B MDFIC LNP1 TNRC6C GPATCH3 SLC2A2 DDX25 ZNF697 KLHDC3 OR13C2 FANCM ELF3 C11orf52 MYOG YARS1 FAR1 PMAIP1 SLC25A30 TMEM182 SAR1B PIERCE2 DCAF13 ZNF92 GBP3 PNLIPRP1 PA2G4 ZNF700 PJVK GTF2E1 XPNPEP2 OR7C2 MAPK14 C19orf73 ZNF446 EMC1 NOCT WASF1 RBMS3 LMAN2L RBM26 AMIGO3 HNRNPD ABHD14B TRHDE NCAPG ITK ZNF764 DLX1 MAK16 PPEF2 NBEAL1 ORC2 TMEM202 ZNF737 CCR8 RASGRF2 CLP1 TUNAR DSTYK OR6K2 FAM25G MCM3 PIK3R4 AP5M1 CDH12 PYCR2 GALNT8 GNG2 GSTA2 EXOC3L4 CEBPE ALG14 KLHL8 CAPN7 NEXMIF CYP4F11 SUPT6H MPZL3 DPEP3 MTPAP TMEM53 KCNC1 FIMP1 TTC5 ERP44 DELE1 SLC4A10 S1PR3 POM121L2 TNFSF8 CNOT11 KCNE4 KIRREL1 KRTAP7-1 UGT2B28 ZCCHC13 LAMC1 NOS2 VWA3A ATP10D RNF103-CHMP3 ACOT4 MED20 KLRG2 PCDHGB3 PFDN1 OR5B17 HOXC10 CD55 SLC35G6 PPY ASXL1 PLEKHG7 ASIC4 ZNF678 CENPQ TRMT2A SP8 RDH8 RFPL4A RAPGEF2 SHROOM3 WDR49 ALG10 CTTNBP2NL MRPS30 S100A4 HACL1 ZNF212 ADAM29 PCDHA10 ZNF563 RNF224 MRTO4 ZKSCAN3 MAF ADCY10 C12orf60 GLMN CST8 UQCRQ R3HCC1L IQCK FFAR4 PUS3 ORMDL1 RPA3 SORD OAZ2 MAP1A NAPA PILRB GCNA ST6GALNAC1 CYP2C8 BCL2L12 MYC C10orf71 KBTBD6 PPIAL4G PCIF1 HKDC1 PMS2 LCORL BAMBI OR6P1 PADI4 HBD BHLHE23 HUWE1 OR8B8 LIN52 SMIM3 RBM43 C17orf107 PARP16 NUDT12 AMER1 H4C11 IFNA1 ZCCHC9 DHX32 FKBP10 AKR1B10 GLYATL2 EDN2 SAMD8 WDR59 CATSPER3 SCRN2 RRAGA UBXN4 TAX1BP3 MPO ARL1 PPP1R9B TNFAIP1 ZNF20 LRRN4 H2BC26 PDXK LYZL2 USP47 SBNO1 ZNF491 DCXR KIAA0319L LRATD2 ADM OR5AK2 MAGEB3 TACSTD2 CACNA1I GJA9 ZNF257 CCT8 MAML2 PTGES3L SNX4 OR6B2 ANO5 ZGRF1 FRYL TAFA2 TREX2 FNDC1 NUMB CCDC146 HSPA8 GTF3C4 CACNG3 TOP3B SYCP2 KHK CHMP2B PSAT1 KLHL33

Column: Table_2.XLSX-Sheet1-Unnamed_1
Caption: consistently elevated expression levels in infected lung cells and blood cells of COVID-19 patient (**Supplementary Table 2**)  Genes with significantly different expression levels in blood cells of COVID-19 patient and lung cells with SARS-CoV-2 infection compared with COVID-19-negative cases showed consistently altered pattern in plasma of our severe patient  Click here for additional data file
Genes (16): XYLT2 MCM2 PRRT4 APOL6 SIGLEC1 KY MMP9 GBP1 EPSTI1 TICRR KLHDC8B HERC5 SPDYC HJURP PDZD2 TRIM5
